Paper: PMC3046532
Source: Rummagene, which extracts columns of genes from supplementary tables. Genes are given as human symbols even where the study used another organism, and not in the table's order.

Column: ar3205.nxml--Non_reactive_fractions
Caption: while an additional 9 fractions showed moderate levels of reactivity with RA sera (Table **1**)  Recognition of citrullinated fibrinogen peptide-containing fractions by RA seraC12C14C22C25C31C34L24L26L29L30L31
Genes (6): POLR3F, POLR3G, POLR3H, RPL24, RPL26, RPL29
